Source: Rummagene, which extracts columns of genes from supplementary tables. Genes are given as human symbols even where the study used another organism, and not in the table's order.

Genes (41): ABCD1, FTH1, HARS2, MYH10, DHODH, NFU1, TARS2, ALDH3A2, SCO1, CCDC51, CHCHD2, DHTKD1, BCS1L, PMPCA, TGM2, ECI2, MRPL22, ACOT9, FOXRED1, SPTLC2, DIABLO, MRPL13, FLVCR1, HDHD5, SARS2, PON2, COQ9, TXNRD2, ALDH9A1, MACROD1, POLDIP2, PPL, HIBADH, ABCE1, ACOT13, TFAM, MRPS31, DTYMK, ALDH7A1, COQ5, YWHAQ
Column: 41419_2025_7596_MOESM1_ESM.pdf-1-1_T_2

Genes (36): GLS, TIMM50, HSPA4, GSR, ACOT2, MRPS9, CTSA, FYN, CNP, FIS1, PAM16, DNAJA3, SRI, NDUFB3, DNAJC11, HIBCH, BAX, NDUFA6, MRRF, MRPS22, YWHAB, PTCD3, FAM162A, RIDA, ECSIT, MCCC1, ACSL4, MTHFD2, SUCLG2, MRPL40, ABHD10, SLC25A12, MRPL17, MRPS26, GFM1, PRDX5
Column: 41419_2025_7596_MOESM1_ESM.pdf-1-Unnamed_23

Genes (72): ABCB10, MRPL4, ABCD1, MRPS31, DLST, MRPL47, DTYMK, ACOT13, ABCE1, OXA1L, NDUFAF4, ALDH7A1, DNM1L, ACOT9, TXN, MRPL22, POLDIP2, HCCS, PPL, TARS2, CCDC51, DECR1, TXNRD2, YWHAQ, GRSF1, OXCT1, SPTLC2, COQ9, HDHD5, TFAM, HIBADH, DIABLO, MRPS24, DHODH, MACROD1, ABAT, ATP5F1D, MRPL43, ALDH3A2, RPS14, PRDX4, PSAP, TGM2, FECH, FLVCR1, FOXRED1, HARS2, PTRH2, ALDH9A1, SARS2, BCS1L, DHTKD1, ABCB7, MICU2, FTH1, COQ5, NFU1, COX7A2L, COX6C, PON2, ENDOG, ARMCX3, MRPL13, DUT, SCO1, CDK1, ECI2, PMPCA, CHCHD2, FKBP8, HCFC1, MYH10
Column: 41419_2025_7596_MOESM1_ESM.pdf-2-Unnamed_9

Genes (68): CANX, MRPS9, ECI1, VAT1, NDUFB3, TIMM50, UBB, MRPL17, YME1L1, SUCLG2, NDUFA6, MCCC1, MRPL24, MTHFD2, ACOT2, MRPS26, MRPS22, HSPA4, RARS1, RIDA, PRDX1, MTHFD1L, FYN, NIPSNAP2, MAOB, SLC25A12, PHB1, GRPEL1, FAM162A, PRDX5, SFXN3, MRPL10, NDUFB9, PHB2, NDUFB4, VARS1, BAX, HIBCH, ABHD10, FIS1, MRRF, CTSA, CTSB, FEN1, NDUFS8, ATP5MK, YWHAB, MRPL40, GFM1, GLS, GSR, SRI, STXBP1, ACSL4, CLPX, PAM16, ECSIT, NIPSNAP1, CNP, PTCD3, KARS1, MRPL39, SOD2, DNAJA3, SUPV3L1, MRPS7, RHOT2, DNAJC11
Column: 41419_2025_7596_MOESM1_ESM.pdf-2-Unnamed_10

Genes (279): SLC25A3, MRPS28, COQ2, ETFA, NDUFA6, COX6A1, ELAC2, SDHD, SLC25A26, RMND1, NME3, COX15, CLPP, COQ9, SPG7, SLC25A32, SLC19A3, MRPS25, IDH3A, NDUFAF5, NDUFB9, AIFM1, PUS1, POLG, TRMT5, ETHE1, SLC25A46, PDSS2, LONP1, COX10, MCAT, PET117, MFN2, PMPCB, GFM2, ERAL1, NDUFA2, PDHB, TIMMDC1, HARS2, BOLA3, SLC25A19, ACAD9, SUCLA2, LRPPRC, NARS2, SAMHD1, COXFA4, FASTKD2, GTPBP3, SURF1, TRNT1, SACS, PDSS1, COQ6, MRPS16, WARS2, NDUFA9, NDUFB10, TMEM126B, VARS2, COQ5, COX4I2, ATP5F1D, PANK2, GUF1, NDUFB11, ACAT1, HSD17B10, NSUN3, NDUFA11, SCO1, MRPS23, TRMT10C, DNAJC19, LIAS, COX7B, PISD, GFM1, TXNIP, LYRM4, CYCS, POLG2, CYC1, FDX2, COX5A, SUCLG1, HTRA2, FOXRED1, PAM16, BCS1L, MDH2, GATC, CEP89, CARS2, TXN2, HTT, MTFMT, MSTO1, UQCRQ, SERAC1, UQCC2, YARS2, OXA1L, AARS2, MRPL44, NDUFAF1, UQCRB, LARS2, MTRFR, SLC25A13, ETFB, PNPT1, NDUFS8, DGUOK, NDUFA1, HADHB, FH, MTO1, CLPB, UQCRC2, GFER, PDHA1, MICU1, TK2, DARS2, ATP5F1E, SDHAF1, TPK1, DLAT, SLC22A5, NDUFB8, NDUFAF3, FLAD1, DNA2, PITRM1, NDUFA12, DLST, COX6A2, HSPD1, PARS2, MIEF2, NUBPL, KARS1, PMPCA, OPA3, ACO2, L2HGDH, HCCS, NDUFV1, ATAD3A, SDHC, D2HGDH, COA5, LYRM7, MRPS2, QRSL1, PDK3, GDAP1, OXCT1, MARS2, HADHA, NDUFS7, MRPS34, IDH2, RTN4IP1, DNM1L, NDUFB3, EARS2, COASY, NDUFS3, SLC25A1, ISCA1, PDHX, PPOX, XPNPEP3, AGK, NDUFS2, MFF, MECR, TACO1, MPC1, HIBCH, C1QBP, MPV17, RNASEH1, TOMM70, CHCHD10, NDUFA10, NDUFV2, SDHA, SCO2, IARS2, SARS2, SDHB, NDUFAF6, TARS2, PC, MIPEP, PDP1, NDUFS4, GLRX5, COX20, CA5A, TRIT1, ETFDH, LIPT1, TIMM50, MGME1, SLC25A12, NDUFS1, COQ4, ATP5F1A, COA6, MTPAP, SLC25A4, TTC19, GOT2, IDH3B, HMGCL, COX8A, ABAT, SLC25A10, STAT2, MICU2, ECHS1, COQ7, PTCD3, MRPS22, LIPT2, AFG3L2, HLCS, TRMU, SLC25A42, MRPL12, NADK2, MDH1, UQCRFS1, RARS2, ISCA2, FBXL4, FDXR, NFU1, RRM2B, TSFM, TMEM65, NDUFAF4, DLD, IBA57, NDUFS6, TMEM70, MRPS7, COX4I1, NDUFAF2, TUFM, ATPAF2, ISCU, SSBP1, MRPS14, TIMM8A, HMGCS2, YME1L1, BTD, FARS2, NDUFA13, TIMM22, SFXN4, COX14, SDHAF2, COA3, FXN, COX6B1, NFS1, OPA1, COA8, MRPL3, TYMP, SLC25A38, MICOS13
Column: 41419_2025_7596_MOESM2_ESM.xlsx-Transcriptomics-282_mitochondrial_genes

Genes (1646): COA4, DDX23, ACADL, RARS2, SHC1, DGUOK, MCEE, NDUFB5, LMNA, GPD2, MAPK8IP1, TUSC2, CYP2E1, ALDH4A1, SHARPIN, HTT, MTRES1, NUDT19, DECR1, PHYH, DHRS1, TRAF6, NRDC, ADAP2, KYAT3, MAP2K2, DPYSL2, UCP3, SLC25A24, ISL1, PON2, PKM, MAP2K1, MTX1, FASN, CDS2, MTHFD2L, RAB40AL, UQCRB, AGR2, ADHFE1, ATP2A1, SHOX2, ATP7B, IFI6, PRDX5, TIMCC, ACSF2, OGDHL, NDUFA9, ATP5F1D, SYNJ2BP, HIGD2A, MRPL36, ATAD3A, PRDX1, ECI1, COX18, DCAF5, MGARP, MAPK12, CASP4, CRY1, QDPR, ERN1, RFK, HSPA1L, RDH14, ACACA, SLC25A3, PDE12, SLC3A1, PXMP2, MRPS15, NLRP5, ACADSB, SLIT3, SLC9B2, BCAP31, MRPS26, FDX1, LRRC10, PYCR1, TTC3, OLFM4, FASTKD5, GCLC, NARS2, AARS2, MPV17L, RAB11B, TMEM126A, CHDH, ANXA1, CMPK2, ECHDC3, FAHD1, ABHD6, NR3C1, HK2, SNN, BID, NDUFS2, VAMP1, DUSP21, HSCB, COX7A2L, AKT1, PPP3CC, SIRT3, AVP, DTYMK, NEU4, MPDU1, NDUFS1, ASB9, BFSP1, ARMS2, ZFHX3, AGTPBP1, GSDMC, RHOT2, BNIP3L, TPP1, SOD2, MARK2, TOMM40, NDUFA7, TIMM17A, PITRM1, NDUFB1, SLC27A3, RILP, TP73, TRAK1, CEP89, ADO, TUSC3, MRPS14, ACO2, ATP5F1E, LIG3, RGS2, GPER1, MCCC2, TAT, GPX4, ACSM5, SARS2, ACACB, FDXR, FLVCR1, WIPI1, DLD, TXNIP, TMLHE, ARSB, SLC16A1, PMPCA, PLGRKT, COX17, GRN, IER3, MALSU1, POLRMT, ETFRF1, NME3, ETHE1, COQ10A, TIMMDC1, CAT, TATDN3, MRPL24, FAM110B, HEATR1, HIBCH, COQ7, ECI2, RMND1, DIABLO, BOLA1, OAS2, MMUT, TIMM8A, HSP90AA1, MRPL41, SLC25A12, PANK2, NDUFAF2, SUPV3L1, CTU2, ATG12, FIS1, CPT2, BCAT1, NDUFA11, PALLD, ASPNAT, MRPS16, HARS2, HK1, ABCF2, GIMAP5, GZMB, SLC25A36, UQCRH, POLD3, TIMM21, FOXRED1, ASAH2, CPT1B, NUDT13, LPIN1, ABHD11, GRPEL2, PLD6, MTUS1, ACSL3, GSTK1, CASP7, IFIT2, TIMM22, DCPS, DMPK, FDPS, RMDN1, IREB2, TERT, TTC19, MYCBP, NT5M, CHCHD10, MIEF1, ATG7, NT5C3A, HDHD3, SLC25A45, C6orf136, P2RY12, CANX, COX6C, DNA2, ARG2, MRPS23, CYP11B1, IMMT, TACO1, BAD, GLRX5, PI4KB, SLC25A4, NOP14, NDUFA1, NDUFS5, NUDT8, COMTD1, SPG7, COX5A, CDKN2A, BCL2L10, AK3, RAB11A, SFXN3, MSTO1, SUOX, DHODH, GATC, RIPK3, RRP15, AFF4, PSAP, HEMK1, NECTIN2, CCAR2, SUCLA2, CASP8AP2, PDPR, ATP5MGL, PRKACA, RAF1, MAPK3, FYN, GK2, MRPS34, MTRF1, KRT5, RPS6KB1, PNPT1, IFI27, SLC25A2, SLC8B1, RAI1, ACSBG2, MRPS6, GLRX2, MTIF3, HCLS1, NOS3, MRPS18C, ACYP2, PRELID1, CA5A, COQ9, MTFR2, MRPS21, SLC25A32, SPRYD4, SLC25A19, ABCE1, DNAJA1, MIX23, HAGH, CIDEA, NLN, FLAD1, PTGES2, ALDH6A1, MGST1, ACOX3, MRPS9, CRAT, PTGR3, DNAJC5, SLC27A2, HTRA2, ARL2, SQOR, TIMM13, GRPEL1, NAGS, MRPL19, COQ8A, BRAF, LDHD, HSDL1, MOBP, HADH, STING1, SDHAF1, PTEN, SLC25A47, GTPBP8, AK4, MCAT, FBXO7, APOO, BCAT2, LETM1, SLC25A38, RNASEH1, SLC25A23, CHAT, MMAA, ACSS1, ATG4D, GMPPB, RARS1, COX6A1, BLID, VAT1, SCCPDH, TYMS, MRPS12, SLC25A29, CYCS, SLC25A18, MAOA, TMEM102, VDAC2, TFB2M, SFXN1, D2HGDH, YWHAG, ZDHHC8, ADAM12, DUSP26, MSRB2, NUBPL, ATP5PO, UQCR10, PID1, VHL, HIF1A, SLC25A35, NDUFAF8, DNAJC19, NIT2, HMGCS2, PSMB3, AASS, POLDIP2, MTHFD2, DHTKD1, ATP5MJ, DUS2, MUL1, DNM1L, TAP1, SECISBP2, PISD, UACA, GNPAT, AIFM3, NT5C, SLC25A37, PPP3CA, NDUFAB1, PGS1, HSPA5, HAP1, HSP90AB1, COX20, BCL2, ATP5F1B, FGR, NDUFV1, PFDN4, MRM3, HSD3B1, MCL1, BBOX1, PPP3R1, GCK, CYP1A1, PRELID3B, SLC44A1, SFN, XRCC3, ABCD2, ATG2B, HSPA1A, MAT2B, AMBRA1, ELK3, MYH14, SLC35B3, NDUFA8, COX14, MRM1, CYC1, MIEF2, DLAT, OSGEPL1, ATG3, ACSM4, LIAS, MAPK9, PRNP, C15orf62, GABARAPL1, TDRD7, PCK2, ATAD1, ARRB2, DHX57, COQ4, MAPK10, MYL10, MRPS28, FEN1, CHCHD2, TAMM41, NDUFAF1, UQCRC2, MRS2, PDK4, PERP, SLC25A22, SNCA, UNG, MRPL37, UBB, NOL7, NDUFAF3, GPX1, COXFA4, CYBA, BAG1, SIRT1, MECR, GLYATL3, TOMM34, ACSM1, MAPT, SGK1, NME4, TXNRD2, SFXN2, SLC4A5, CYP27B1, PCCA, DDX28, MRPL30, USP30, TOMM5, DNAJC11, ETFDH, MRPS30, SLC25A34, ISCA1, WIPI2, STXBP1, NDUFB6, AURKAIP1, HINT3, CYB5A, SOD1, SND1, MTRF1L, ARMCX3, CLPX, SCP2, MECP2, PINX1, UQCR11, SERHL2, COX7C, PRDX4, MMADHC, AIFM1, WDR45B, RRM2B, GLRX, PDHB, MRPL42, PPP2CB, TRMT10C, MRPL32, SH3GLB1, SIRT5, NDUFAF7, MRPL38, TNFSF10, DNM3, NOX4, RAB24, PMAIP1, NDUFA5, GFER, GCDH, GSTZ1, PNPLA7, BDNF, ENDOG, MCCD1, DMGDH, ARAF, KARS1, MEF2A, RNASEL, MRPL50, ACSM2A, SPTLC2, NGB, MAOB, CBR4, PRODH2, ACADVL, CPT1A, COA8, MAP1LC3B, IARS2, ELAC2, TIMM10, CFAP91, CASP9, NDUFB7, UBA1, ESR2, TRIM39, DHX32, RAD51, PRKCA, PPP2R3C, BECN1, MRPL23, PTPN11, PPP2R1A, HMGCL, MRPL55, GLUD2, MPV17L2, PTCD1, ACSM2B, NADK2, BCL2L1, SLC9A6, HLCS, NCBP1, SLC9A1, BCO2, NDUFS6, BRINP3, MCUR1, PRIMPOL, PUS1, CASP1, NNT, RNF5, PUF60, COQ5, CAVIN1, NDUFB8, CASP8, PECR, CTSB, ETNPPL, OXSM, PDK2, NDUFAF6, SACS, ZMIZ2, ALAS2, YKT6, MTM1, MIMS1, TOMM20L, QRSL1, HIVEP1, ZNF202, ERBB4, OXCT2, LIG1, SLC25A40, PAK5, ABCB7, CYB5B, CASQ1, SLC25A14, COQ6, ECSIT, MPP7, MTG1, CCDC90B, CTSA, SPATA18, DNAJC30, AGPAT5, CTU1, MTG2, TIMM50, PLA2G15, MTFR1, BCL2L11, SOX10, BAG5, RUNX1T1, RDH13, SDHA, MYG1, FTH1, PTRH1, CKMT1A, PYURF, GLOD4, SYBU, NIPSNAP1, SDSL, RHBDD1, CLU, CARS2, DHRS2, FTMT, GCAT, NDUFC2, SDHB, CNP, PET117, PDK1, SH3BP5, THG1L, TNRC18, DGAT2, NME6, NDUFA3, MTX3, TNNC1, PPOX, DDIT4, APOOL, PHB1, MAP3K1, PPTC7, MRPL54, CRYM, PDHX, ATP5ME, MICU1, DUT, NFS1, PINK1, STAR, DSP, SLC25A11, TCAIM, CHCHD7, ALDH3A2, ALDH2, AGXT, MPC1L, ME1, MTCH2, HOGA1, ACAA2, RUMY1, UQCRFS1, CSDE1, PHYHIPL, RACK1, MRPL47, CAPN10, CDK7, SLC25A6, WDR45, SPNS1, COASY, PSEN2, FAM162A, CYB5R3, ELN, PI4K2A, DGLUCY, AP2M1, DHRS4, MRPS17, GATM, EXOG, PCCB, RSAD2, APEX2, RPS6KA6, TXN, KIFBP, SLC25A42, MMAB, MYOC, AGAP2, FASTKD2, DNAJC27, PC, FANCG, GBF1, YRDC, MRPL12, LAP3, MAVS, SDS, NDUFB3, MDH1, MICU3, ADCK5, SFXN4, TMEM143, MED7, IDH1, HADHB, TMEM14C, KCNJ11, ECH1, SLC25A51, UROS, PPIF, ACP6, GCSH, CS, ALKBH7, STARD7, DDAH2, MYOM2, SPART, HK3, ATP5MC3, MDH2, ATP5IF1, PRSS35, ALDH5A1, CHCHD5, VWA8, MCCC1, LRPPRC, PEX11B, NDFIP2, COX15, ABHD10, PTPMT1, CLPP, PDSS1, RNF144B, DMAC2, ACOT8, PRELID3A, MTFP1, GOT2, SLC25A46, TMEM11, SRI, ADH5, GRAMD4, PTCD2, OAS1, TOMM22, G0S2, ATP5MF, MLXIP, AMT, DHFR2, COX7B, PYCARD, VDAC1, SIAH3, GATD3, LETMD1, PLA2G4B, ALKBH1, MTFMT, AKAP10, ACSL6, SLC25A20, PPARGC1B, SUCLG2, NDUFV3, MSRB3, UQCRQ, OGG1, DBT, SLC25A25, NOL6, CHCHD1, LDHA, ATG4B, GK, PDP1, CLN3, ABCA9, THEM5, RAI14, POLG2, FASTKD1, RPUSD4, ABCA8, RPL10A, RIDA, NUDT2, ALDH1L1, ATP5PF, GSR, SLIRP, FASTKD3, REEP1, GCKR, MRPL49, DRG2, GSK3A, ECHS1, MPC1, PSTK, ALDH1L2, DAOA, COQ8B, FPGS, ACADS, ATPAF2, TFAM, TXNRD1, LRRC59, NDUFB4, MRPL10, GCLM, SLC25A44, UXS1, TRMU, PRORP, MACROD1, STX17, VASN, C14orf119, MRPL45, TMEM8B, ABCB6, MPST, OXLD1, HSD3B2, CPS1, MYO1C, ACADM, ATP5MC2, OTC, MPG, ACOX1, SLC25A53, PEX5, CHCHD3, PEMT, RAD51C, FARS2, TFDP1, ACLY, MRPL51, PTCD3, NDUFB2, HERC2, HCCS, AFG1L, TIMM17B, PTRH2, MOAP1, TIMM23, OXR1, COX7A2, CKB, MARS2, COX4I2, THNSL1, REXO2, VRK2, WARS2, GFM2, AKAP8, CAPRIN2, GLUD1, IDI1, CMC2, NIT1, QTRT1, DNAJC4, MAP1LC3C, NVL, CYP17A1, FKBP8, TRMT2B, AIFM2, TRAF3, FAM32A, SHMT1, LDHB, SCO2, NMNAT3, VARS2, SORD, PDE2A, ATP5PD, EMC8, SDHAF3, PSEN1, URI1, UCHL1, LRRK1, LRP5, GLYATL2, GPRC5C, PRKCE, ACAT1, AFG3L2, PARS2, FDX2, ENOSF1, GHITM, ATG2A, MRPS10, TYMP, LIN28B, GDAP1, SAMM50, DLST, YWHAE, CPOX, PHYKPL, IMMP2L, DDAH1, LACTB, ACSL4, PTS, IQCE, OCIAD1, SYNE2, CRYAB, PMPCB, PSMD10, ACAD11, UXT, NDUFA13, MFN1, TRMT5, NARS1, OGDH, TRIT1, MRPL13, ACBD3, BHLHA15, SLC25A21, CLYBL, STAT3, HOXB9, P2RY1, RHOT1, TH, SURF1, BCL2L13, TMEM186, NEFH, DNAJC15, TMEM65, MICU2, NIPSNAP2, FADS1, HAX1, GLUL, ACOT7, PARG, KYNU, PRKCD, TRIAP1, ADCK2, ISCU, IVD, AK2, MRPL27, GJA1, PRELID2, C5orf63, TDRKH, APEX1, MFN2, NXNL1, CKMT2, NDUFA6, AKAP1, ACAD9, COX7A1, GLYAT, RTN4IP1, ACAD8, GM2A, LRRK2, GABARAPL2, ME2, VARS1, CISD1, IGF1, PPP1CC, PDK3, ATG5, YME1L1, NDUFA12, NDUFB9, HSPE1, OXNAD1, CLUH, TSPOAP1, MTHFD1L, ASS1, XPNPEP3, FLCN, ATIC, ELK1, MAP1LC3A, YWHAB, ABCB10, PPP2R2B, MRPL14, EPHA4, POP7, PIM2, ACOT2, SRC, HADHA, C1QBP, UQCC5, ARMC1, QTRT2, ATP6V1E1, GSTP1, FH, VDAC3, TPO, KMO, PABPC5, USP48, MRPL4, NDUFAF5, KIF1B, KCNJ8, CISD3, NDUFS3, MGME1, THEM4, GPD1, PACS2, SLC25A16, GGCT, COA5, PACRG, ZNF205, GPAT2, ATP6V1A, RBFA, MYO19, DACT2, MUTYH, RPS14, OXA1L, RMDN3, FSIP2, FASTK, CYBB, EMC2, IBA57, LGALS3, LETM2, ECHDC2, OAT, COX8C, MRPL16, SLC25A33, STAP1, CARD19, PIN4, BCKDHA, MTRFR, NUDT6, LARS2, PPM1K, SHMT2, NDUFB10, MEF2C, SLC25A13, RAP1GDS1, MTO1, ME3, ETFA, DNAJA3, GPAM, ETFBKMT, NAIF1, MCUB, COX6B1, UCP2, TBC1D15, CYP1B1, RPL35A, ATG4C, MTIF2, PPP2CA, BTD, COQ3, MTCP1, POLR1G, NDUFS4, CA5B, COX6B2, ACSF3, PPL, RSAD1, WWOX, SLC25A15, HDHD5, ALDH18A1, RPP14, SLC25A5, SARDH, MRPS2, TIMM44, MRPL40, PDF, HDDC2, COA1, CMC1, SARM1, JUN, OXCT1, YBEY, TRNT1, CLN8, MRPL33, GLYCTK, CDK1, SERAC1, RNF185, STOML2, FBXL4, ACSL1, ABCG2, PLA2G4A, CLTC, MRPL28, TFB1M, MRPS27, FECH, MRPL44, UQCC2, PLA2G6, GTPBP3, CERK, FASTKD4, TGM2, ABAT, NRF1, DARS2, PPARGC1A, MPV17, YWHAQ, CLIC1, PGAM5, FUNDC2, KRAS, PPM1E, METTL17, NAPG, ACO1, HSD17B8, ARL6IP5, LONP1, MFF, BRD8, UQCC1, MTPAP, DEGS1, HIGD1A, HAAO, SUCLG1, FHIT, PDHA2, MRPL22, RAB1B, EYA2, SLC25A31, HDGFL2, MPO, LYRM7, RAB35, LYRM2, TOMM20, NTHL1, ABL1, CRLS1, CSKMT, PNKD, CLIC4, UQCRC1, SLC25A26, COX7B2, PIF1, TP53AIP1, MRRF, TOP1MT, PFDN2, MICOS10, PICK1, CIAPIN1, ISCA2, MRPL18, GABARAP, CABS1, BAX, MAPK8, BAK1, IFIT3, BCKDK, ATF2, AUH, DAO, CYP27A1, TIMM9, ETFB, COX8A, ALKBH3, PDSS2, IMMP1L, SLC25A10, CCDC136, BSG, MIPEP, TIMM23B, CCT7, CLPB, IDH3G, ILF3, GLYATL1, MRPL58, ACSM3, TRMT61B, COMT, ABCD3, INF2, ERAL1, BCKDHB, COQ10B, COX5B, GUF1, SLC25A17, COX6A2, EPAS1, GLS, TCIRG1, TSFM, SLC25A39, PRDX3, SIVA1, C19orf12, COX10, PRKN, AIP, OPRD1, IQCN, OGT, RIPOR2, SMDT1, BCL2A1, ERCC6L2, NOL3, GFM1, YARS2, UCP1, ALDH7A1, SFXN5, OMA1, MRPS18A, HSPB7, LIPF, MTOR, GSK3B, BMF, GK3, DYNLL2, BLOC1S2, STARD13, ALAS1, BPHL, NSUN4, ATG4A, SNCB, MRPL21, ALDOC, ATG9A, ATXN3, AKT3, TOMM40L, MRPL52, ALDH9A1, ISOC2, PPA2, MTCH1, H6PD, CASP2, MRPL35, SDHC, GRSF1, SLC25A27, HCFC1, CCK, BBC3, ATP5PB, RAB8B, LYN, HSH2D, PLPBP, HSD17B4, NOA1, AGXT2, AMACR, MLLT11, HRK, ABCB8, AGMAT, KGD4, TSPO, MRPL15, PARK7, TMEM126B, COX11, CCDC51, MRPL53, CAMK2A, TEFM, MRPS5, MRPS22, NELFE, LYRM1, SCO1, DISC1, MRPS11, DCAKD, TST, XAF1, DEPP1, BLOC1S1, EHHADH, SLC25A41, MTHFD1, ACOT13, MRPS24, DYNLL1, DDX3X, ARGLU1, PGR, LIPT2, SLC25A43, SPARC, MAP1S, HSPA2, SLC25A52, NDUFV2, MRPS33, GOLPH3, BCLAF3, FOXO1, ACSL5, HSDL2, TIMM10B, HGF, OPA1, IDH3B, OCIAD2, TMEM70, PLA2G2A, NDUFA2, TK2, UBIAD1, CHCHD4, CYP2D6, NUDT9, KCTD14, COQ2, MRPL20, ADPRS, ACSS3, SRP19, HEBP1, MMP2, MRPL39, GPT2, L2HGDH, FNDC1, MRPL2, TRAK2, MRPL11, FEZ1, SPR, SPATA19, RAB11FIP5, PARL, P4HA1, ATP5F1C, PAM16, MRPL43, PET100, DIAPH2, CTPS2, MTX2, TSHZ3, CYP11A1, TOMM7, DELE1, VPS25, RAB3A, ANXA10, ZFYVE1, HIBADH, ROMO1, SLC25A1, DBI, SPHKAP, COX4I1, MAPK1, CERT1, ALB, SOX4, EEFSEC, NDUFA10, NOS1, FKBP4, MRPL17, CAV2, MRPS35, CYP24A1, MRPS25, DMAC2L, GLDC, SLC35F6, TCHP, SLC25A30, NAXD, NDUFS7, BCL2L2, NMT1, MRPL46, ATP5MG, MPC2, NUDT1, JTB, MRPL9, MMACHC, LACTB2, IDH3A, STARD3, MRPL3, NFU1, IDH2, LYRM4, MSRA, TXN2, MRPS7, FUNDC1, PDP2, ACOD1, NFKB1, DHX30, CYP11B2, SLC30A6, AADAT, VAMP8, RAB32, PLIN5, KLK6, ARMC10, SLC25A48, FITM2, NME1-NME2, COX16, ATP5F1A, SDHAF2, CEBPA, YWHAZ, OGA, CISD2, HSD17B10, NDUFB11, HINT2, COA3, COA6, PLN, FIBP, ABCA12, MAP1B, RPS3, ADCK1, YWHAH, AFG2A, PRR5L, SLC8A3, MCU, BCS1L, SSBP1, TARS2, ABCD1, ATP5MC1, MRPL1, SLC25A28, MAP1LC3B2, TOMM70, PRODH, MICOS13, CHCHD6, LYPLA1, LIPT1, CPT1C, HSPD1, IDE, EFHD1, RMDN2, ATAD3B, PCBD2, MLYCD, TMEM160, PPP1R15A, SLC22A4, GNL3L, MRPS18B, FXN, NDUFAF4, POR, GADD45GIP1, ALOX12, E2F1, SESN2, CASP3, AGK, HSPA4, PDHA1, AS3MT, CROT, NIF3L1, AGPS, BOK, NPTX1, BIK, TIMM8B, BNIP3, MRM2, BRI3BP, BNIP1, TRIM31, DNLZ, DHX29, NLRX1, METAP1D, BDH1, RIPK1, MAPK14, VHLL, CXADR, GTPBP10, PHB2, KANK2, HEBP2, DAP3, ATP5MK, ACAD10, NAXE, NEFL, TRAP1, NDUFS8, ATPAF1, GIMAP8, CHMP2B, NT5DC3, TMTC1, TUFM, MRPL48, HSPA9, RAB3D, CYB5R1, ABCG1, MRPS31, SIRT4, TP53, ARL2BP, MYH10, POLG, BDH2, EARS2, CHPF, STK11, NDUFC1, SNPH, ALDH1B1, TNFRSF1A, ACOT9, SDHD, MAN2A1, ATP7A, CYB5R2, GLS2, MRPL34, ATCAY, OPA3
Column: 41419_2025_7596_MOESM2_ESM.xlsx-Transcriptomics-Mean_normalized_gDNA-encoded_genes

Genes (444): SUCLA2, ABCE1, YWHAQ, ABCD3, PUS1, ACLY, PRDX4, AGPS, AIFM1, NFU1, MRPL9, MRPL48, CPT1A, LONP1, SDHB, ACSL1, TOMM34, ALDH9A1, ENDOG, OCIAD1, COX5B, GOT2, ACSF2, TOMM70, NDUFA7, SPTLC2, NDUFS7, PCCA, SND1, ACAA2, SCO1, NDUFS4, GATD3, EFHD1, ACSL3, CHCHD6, VARS1, MDH1, BCS1L, FKBP4, MRPS7, PHB2, RDH13, TGM2, FXN, NIPSNAP1, MRPL19, ATP5MG, HSPE1, ECHS1, PMPCB, SLC25A1, ATP5F1B, PSAP, DHRS1, UQCRC2, CCT7, FKBP8, ANXA1, ACSS1, MRPS22, NDUFS5, APOO, TRAP1, PNPT1, GLS, NFS1, SLC25A22, TSFM, LMNA, MRRF, MRPL4, TRMT10C, SSBP1, ABAT, SFN, UQCRB, SARS2, CHCHD3, PTRH2, NDUFV1, GLUD1, TFAM, HCFC1, HSP90AA1, ALDH1B1, SFXN3, TOMM40, SPR, ECI2, HSPA4, NDUFA11, BCAT2, AK2, NNT, HK1, MT-CO2, NAXE, MRPS26, CHCHD2, IDH1, LAP3, FDXR, NDUFS6, ABHD10, IDH3B, ETHE1, SLC16A1, MICU2, SLC25A10, RMDN3, FASTKD4, COASY, AP2M1, ATAD3A, ECSIT, ACSL5, FLVCR1, TUFM, MTX1, PPIF, AARS2, LRRC59, DNM1L, PTCD3, PCK2, ATP5PO, COX4I1, TARS2, ATP5PF, COX5A, NME3, ATP5PD, PPA2, MRPS18A, MACROD1, RARS1, IDH3A, RMDN1, MRPL13, YARS2, PITRM1, MRPS23, SOD2, ALDH7A1, PON2, NECTIN2, AK3, DLAT, PMPCA, POR, GRSF1, ILF3, EMC2, HARS2, RACK1, GSTK1, RPS3, NDUFV2, MYH14, AGR2, MPST, MRPL55, ACOX1, PPP2R1A, POLDIP2, CPOX, CHDH, MRPL27, SFXN1, CDK1, NDUFB10, CLIC1, TST, HSD17B10, CLPB, RAB1B, PDE12, CTSB, MTHFD1L, HDHD5, DLD, MRPL11, HADH, ACAD10, CCDC51, TIMM13, DUT, NLN, YWHAZ, PARK7, EHHADH, MTX2, DARS2, YWHAE, CISD2, ALDH4A1, PRDX1, MTHFD1, ATP5F1D, MAOB, ACOT2, SRI, UBB, RAB11A, SLC25A11, UQCRFS1, ATAD1, IARS2, OGDH, MRPL16, MRPS5, FH, ABCB10, CANX, TXN, STOML2, TIMM50, LRPPRC, NDUFA10, ATP5MK, ACAT1, MRPL23, MTHFD2, CPT2, COQ9, LETM1, APEX1, SLC25A12, SUCLG1, PTGES2, PAM16, ACADS, TIMM44, SCP2, NDUFB3, ABCD1, COX20, CYB5A, AK4, ACADM, FIS1, PUF60, AGK, MCCC2, NDUFA5, DLST, SUCLG2, DAP3, FECH, COX7C, NDUFB4, NDUFAF2, MRPL38, NDUFAF4, DNAJC11, RHOT2, COX6A1, ATP5PB, DTYMK, CLTC, UBA1, ACADSB, ACSL4, SHMT2, MRPL14, ATIC, ACOT13, TMEM126A, TXNRD2, CYC1, MRPL10, MDH2, HSPA9, KARS1, KGD4, UQCRC1, MRPL22, RIDA, LDHA, MCAT, RPL10A, HSPA5, NDUFA8, GRPEL1, HADHB, MAOA, DNAJA3, HCCS, VDAC2, VDAC1, OXA1L, ABHD11, GFM1, DHODH, MRPL15, SDHA, MRPL47, ETFB, DHTKD1, NIPSNAP2, NDUFS1, SCCPDH, MRPL43, NDUFS3, FOXRED1, PPL, ME2, CTSA, PRDX5, ACAD9, VAMP8, DBT, NDUFC2, SURF1, SLC25A13, SLIRP, NDUFA9, SUPV3L1, SLC25A6, OXCT1, IVD, PCCB, NDUFB6, COQ8A, ERAL1, HIBADH, DIABLO, MRPL40, LARS2, MRPL17, ACO2, ATP5MF, RPS14, YWHAB, ECI1, SAMM50, LYPLA1, MMUT, MRPS34, MRPS24, HSPA1A, ATP5ME, FAHD1, DECR1, MCCC1, CYB5R1, PHB1, PDF, MRPL49, FYN, COQ5, HIBCH, TFB1M, PYCR1, CLPX, NDUFS8, GCDH, PGAM5, GPD2, SLC25A24, TIMMDC1, MYO1C, FEN1, FTH1, MRPS9, VWA8, NDUFB9, VAT1, CNP, ALDH18A1, TSPO, MRPS31, SLC27A2, MRPL1, ABCB7, OCIAD2, ACOT9, MYH10, SLC25A3, MRPS35, ACADVL, TAP1, MRPL24, ATP5F1A, C1QBP, COX6B1, ECH1, ARMCX3, CS, CYB5B, DNAJA1, MRPL39, COX6C, PDHB, ETFA, ALDH3A2, HSDL2, SQOR, L2HGDH, MRPL41, P4HA1, HSPD1, OAT, BSG, UQCRQ, AFG3L2, GSR, HINT2, NDUFA6, ALDH2, DDX3X, MRPL44, DSP, AKAP1, MTCH2, STXBP1, LYN, CYB5R3, MRPS16, PRDX3, FAM162A, SRC, ATP5F1C, CAT, HSP90AB1, DDX28, DHX30, MRPS27, HADHA, NDUFB8, YME1L1, BAX, FASN, BCKDHA, IDH2, NDUFAF3, COX7A2L, HSD17B4, MRPS18B, TPP1, PKM, LDHB, ISOC2
Column: 41419_2025_7596_MOESM3_ESM.xlsx-Proteomics-Unnamed_1

Paper: PMC11971274
